Gene lists read by software from the paper's tables and supplementary files (Rummagene). Names were converted to human gene symbols, whatever the organism studied; row order is not kept.

Genes (5): CLN3, CNPY1, ENOX1, SLC12A2, TMEM40
Column: 1471-2156-14-94.nxml--Gene_symbol; 1471-2156-14-94-S1.docx-2-Gene_Symbol
Caption: as general or breed/diet-dependent associations for each feed efficiency indicator is presented in Table **11**  SNPs [within genes] selected1 for the multi-SNP models and goodness-of-fit by indicatorRFIRADGRIGEIEG

Genes (8): CNTFR, CSMD2, ELMOD1, GPC5, POGLUT3, RFC5, TMEM40, UNC5C
Column: 1471-2156-14-94.nxml--Gene

Genes (11): CNTFR, DPP6, ELMOD1, ENOX1, GRAMD1B, PAK1IP1, PIK3R6, POGLUT3, PTPN3, RAB6B, TMEM40
Column: 1471-2156-14-94-S1.docx-0-Gene_Symbol
Caption: The SNPs significantly associated (P-value < 0.000**1**)  Additional file 1: Table S1Additive and dominance estimates of SNPs that have general association with feed efficiency; Table S2. Additive estimates of SNPs that have breed-dependent association with feed efficiency; Table S3. Additive estimates of SNPs that have diet-dependent association with feed efficiency; Table S4. Description of the haplotype blocks significantly associated with feed efficiency; Table S5. Enriched functional categories, Gene Ontology (GO) terms, and genes by SNP association  Click here for file

Genes (15): AVIL, BIN2, CNST, CSMD2, DACH1, DTNA, ERC1, F8, GPC5, IGFBP5, RFC5, SLC7A11, SNED1, TMEM40, UNC5C
Column: 1471-2156-14-94-S1.docx-1-Gene_Symbol

Genes (21): ACTR2, ADAMTS12, CD3E, FAM13A, FBXO42, GRIK1, MAP6D1, MYO9A, NDUFAF1, NID2, PARL, PIF1, PPP1R12A, RAB1A, RTF1, RXFP3, SPRED2, SUDS3, TAOK3, TNFSF11, YEATS2
Column: 1471-2156-14-94-S1.docx-3-Gene

Paper: PMC3819741
